Paper: PMC9150319 (part 1 of 3)
Source: Rummagene, which extracts columns of genes from supplementary tables. Genes are given as human symbols even where the study used another organism, and not in the table's order.

Column: 13073_2022_1060_MOESM6_ESM.xlsx-Sheet1-Table_S5_Significantly_mutated_gene_analysis_in_MPM
Caption: significant in two SMG approaches (q-value of < 0.05) (Fig. 3A and Additional file **6**)  Additional file 6: Table S5. Significantly mutated gene analysis in MPM
Genes (8): PBRM1, NF2, DDX3X, LATS2, TP53, BAP1, SETD2, SETDB1

Column: 13073_2022_1060_MOESM5_ESM.xlsx-All_SV_events-Unnamed_43
Caption: Whole genome sequencing of **5**  Additional file 5: Table S4. Somatic structural rearrangements detected in the 58 MPM samples
Genes (1801): SYT1, FBXW7, PROS1, DDX19B, NEK6, SLAIN1, PIEZO2, TEK, TDRD10, PLXNA4, SPATA17, ARSJ, ZDHHC6, SNRPN, AMPD3, AGBL4, DSCAML1, RASGEF1B, SLC8A1, TMEM200A, MAN1A2, CACNG3, ADAR, PIP5K1B, PPM1F, MRPS14, GRIK2, FUT9, SH3GLB1, CBLB, IRAK1BP1, SPAG16, ARHGAP42, FRMD4B, ADAM22, RRAGD, CPS1, VAV2, ACSL3, TBC1D30, BAP1, RIMKLB, GABRG3, MAPK10, HERC2, RUVBL1, ATRX, KANK1, PBX2, HIPK3, VSNL1, C2orf80, GCLC, SIAE, NBR1, ADGB, GABRB3, FAM76A, SSUH2, OR5V1, PIK3C3, DTL, MUC16, SMG7, CLSTN2, DNAH5, VPS26A, FBXO43, EGLN1, CD96, DNAH14, SLC24A4, SYN3, VSIG10, SOCS5, TACR3, MAP3K2, SACK1F, DEPTOR, TXNDC5, RHAG, XKR3, AKTIP, STXBP5L, UNC79, CPEB3, KLHL1, MECOM, OTUD7A, LMO7, COL23A1, OBI1, ASIC2, SMCHD1, SCUBE1, BOLA1, ZNF582, NAV3, CD44, SIL1, IKBKB, DNAJC1, VEPH1, SCAMP1, ODF2, CUL1, ASXL3, SYNPR, AGO3, HTR4, MRPS30, PRDM16, KLHL14, MIF4GD, IDO2, DNAI4, LRRN1, NFIC, LMX1A, EEIG2, DCAF10, NT5DC3, IFNA7, RAB27A, NFIB, COL4A1, PROX1, CUL2, SLCO5A1, ME3, SPATA22, ASB5, SUPT3H, PRMT3, EEF1AKMT1, GRIN1, NCOA7, SPTBN4, NTNG2, APOBEC1, PEPD, SLC38A4, ZNF578, CHRM3, HMMR, EXOC4, GCKR, GALNT14, CRTAC1, PTPN13, ANKRD28, SULT6B1, PLXND1, ESR1, ZSCAN23, RP1L1, TMEM151B, CLIC5, CFAP58, ZBBX, NPC1, CAMK2A, GPAT3, LGSN, SND1, LRIG3, CFAP20DC, LDLRAD4, SLC44A1, SKA3, DLAT, PRIM2, MTAP, AKT3, BLNK, RTN4IP1, GNAO1, SLC16A3, DAND5, TCF7L2, TMEM116, FEZ2, C10orf71, DIMT1, TTC28, CEMIP, HS3ST5, TMEM178B, NELL1, OSBPL10, FANCC, COL25A1, NRXN1, ARNT, HDAC4, LINGO2, CD163L1, CRIM1, SPEG, GABRA2, NCKAP1L, ALDH3A1, FAM149A, RFX7, COX7A2, TGM1, FRMPD4, ABLIM1, ZFP91, SLC25A21, ADGRA3, PRICKLE2, COQ8A, MOXD1, TP53, TMCO1, TRPM7, PDE4D, JPH3, ZNF462, C8orf34, FBXL7, GREB1L, COL6A6, LRFN2, COMT, JARID2, FAM168A, INSL6, TERF2IP, MAML2, SERTAD4, MTMR6, CACNA1B, ARHGEF28, CDKN2A, CSNK2A2, FOXJ3, GALNT11, PLXDC2, MYH15, HPSE2, SLC36A4, TMEM67, DOCK3, SYDE2, MREG, MECP2, IFT43, TENM2, RIC1, ASB13, PPM1E, ZFAND6, MIS18BP1, PID1, PRUNE2, SAMD4B, IL1RAPL1, CCDC12, ERBB4, RAPH1, CCDC179, SMARCC1, AP3B1, BRIP1, RNF111, ACSS1, KY, IMPG1, FER, GBP2, NKAIN2, CXADR, GRIA4, EQTN, NCK1, TMEM218, DAG1, RAB3C, ESYT1, TBXAS1, PMS1, SLC12A2, IL15RA, ABCA4, TNR, ST6GAL1, ATP6V1E1, SEMA4D, CENPC, MOCS2, USH2A, HGD, STAT4, CFTR, PPP1R3A, TMEM38B, ARMH4, ZNF506, DTNBP1, PRKAR1B, TERF2, TOP2B, SLC30A9, HMCN2, MAL2, TRIM66, KCNK12, SCRN3, PIGK, NRSN1, SMC5, MDM4, PDCD1LG2, PCSK5, BICRA, FGF13, HS3ST3B1, CLDN11, LPGAT1, RUFY3, FUZ, FAF1, CFAP70, MARCHF11, ELOVL4, PPHLN1, HCN1, ECT2, LATS2, KCNK9, NDUFB6, SBNO1, CALD1, PCSK2, PHF14, TMEM138, CUX2, NFIA, PCNT, LRRIQ3, CHL1, LANCL1, LOX, DIO2, SCN9A, PTPRG, MAP2, CABCOCO1, FNBP1L, ACTN4, SCD5, GABBR2, CHRNA7, CPLANE1, FOXP1, BACH1, DR1, ROCK2, STXBP6, PRDX6, TSPAN14, VWA5A, PTEN, TMEFF2, RYR3, PJA2, CHN1, ELAPOR2, PLIN5, RPS6KB1, BRINP1, PDLIM2, ZNF805, YPEL4, GRM4, PTPRM, GRAMD1B, SPATA13, NAPB, TBC1D5, C3orf70, VWCE, SEMA3F, SACK1E, GAS2, TOP1, HK2, ZPBP, KBTBD3, CWC27, CRHR1, CDH17, CNBD1, PTPRT, UBR1, TRPC5, PEAK1, NALCN, GABRB1, ATG4B, CRB1, ZNF808, ZNF461, PLCXD3, MYO5B, ADAM32, C9orf72, LHX8, RXRG, NIPSNAP1, SLC35F4, ADAM7, CUL5, CTIF, YTHDC2, KCTD15, ZNF43, PITPNC1, KIAA0825, ELP1, PLPPR1, CUL9, TTC39A, GRIA2, SLC6A15, RAI14, TYRP1, DNAH6, XIRP1, PSG8, R3HCC1L, MCU, FLRT2, BRINP3, MTRES1, VGLL4, ERMP1, B4GALT1, CREB5, C6orf132, HIVEP2, GLT1D1, NDC1, TJP3, ZRANB3, KIAA0586, CDH8, SLC35F3, LCOR, CIT, SDK1, GDPD5, NSD1, CPA6, TMEM117, UHRF2, FAT1, CPM, CDKAL1, TMEM87B, TMEM260, GPCPD1, AP1B1, STEAP4, MSI2, MFAP3L, FARSA, MEF2C, STAG2, RCN1, NDST4, DDC, NELL2, PON1, DHRSX, TAF2, BBX, ABCA13, MRPS9, RARB, CES1, CHSY3, ZNF331, BPTF, ZNF197, ZMIZ2, GXYLT2, NEB, ADGRB3, LRRC4C, HELZ2, ANO6, SMOC2, CCSER1, TMPRSS15, LAT2, DDX10, ANO2, CHST9, CACUL1, PHF20, TFPI, COL19A1, PKHD1, EPHA2, TNIK, TMEM61, IRAG1, ESRRG, NUDCD1, MED9, ACADL, SNTG2, SV2C, PHACTR1, SMAD4, ZNF30, DGKH, WWC1, MORC1, GNG2, CEPT1, GRIA1, ZNF83, UTP23, HDX, APBA2, ENOX1, ZNF544, OR52A1, KAT14, GPC4, CLCA4, MYEF2, PIP4K2A, WDR7, ITPR2, TSLIG1, ACVR1C, TMEM120B, PCDH17, FGF14, CLEC2A, PLCL1, SOX5, FUT8, CFAP299, KPNA6, CYP7B1, SORBS2, TRAPPC10, KCNMB2, ACY3, ANKS1A, OCA2, BCR, MEIS2, CRTAP, TRHDE, MYOM3, TBPL2, SYNDIG1, ANK1, MROH9, SLC12A8, NEDD4, ADARB1, PLCL2, SETD3, CNTNAP5, ARID3B, CHGB, C3orf49, DLGAP4, ZNF667, NBEAL2, HDAC9, SLC4A4, PPM1D, IL17RA, PREP, AEBP2, AMOTL1, H2BC18, ARHGAP15, PTAR1, TRPC1, SHROOM2, BRDT, ZNF730, LPAR3, ZNF786, PPFIA4, PSMA1, BEND2, ANKRD6, AKR7A2, EDA, TSGA10, SCN10A, BAHD1, KCNT2, PBRM1, IFT74, NMNAT3, CDH18, GPI, UBE2D3, ATRN, ZNF804B, KDM3B, UBASH3B, TBC1D32, SLIT3, CCDC102B, ZFPM2, UPK1B, TTC34, BFSP1, COP1, ZNF362, TMPRSS11F, LIMCH1, ADAMTS20, CFAP161, SLC25A42, INF2, LRRC52, MAP3K1, RNF4, TAOK1, MYOM2, FRAS1, FGD4, RNF128, GRIP1, RIMS2, CALCR, MED12L, ACLY, PLCH1, CDH3, CD53, FTCDNL1, LSAMP, PTPRZ1, DOCK1, HS6ST3, ERCC8, FRMD3, ABTB3, C12orf42, UBE3C, MYT1L, CNOT6, PTPN12, DPP10, CNTLN, ATP11C, TACR1, APBB2, R3HDM2, CXXC1, ARRB1, SHISAL2A, RBFOX1, MLLT3, PCGF6, ANKH, ZNF804A, SIPA1L1, ABLIM3, PTPRA, CSRNP3, KTN1, ARID1B, AGMO, PLD5, PHRF1, DNM2, HAUS5, EMILIN2, VAMP4, OSBP2, LRBA, DLGAP1, FST, ZNF558, MGA, KCNH7, C1orf21, PXK, SOS1, CREBBP, KMT2C, COBLL1, CACNA2D1, ARHGEF16, FOXN1, KIAA1217, HHAT, TJP1, SRRM4, FLT1, ANKRD31, ITGBL1, CEMIP2, MAGEB1, SLC5A1, NPHP4, APOOL, DYNC1I1, WNK2, BLTP1, PLGRKT, MAN2A1, ASAP1, WDR17, RABGAP1L, KDM5B, SLC25A18, SHROOM4, STK38L, NMD3, NFKB1, EXOC5, EHD1, MCFD2, LMNTD1, CDC20B, PLA2G4C, CDR2, MGAT4C, ATP9B, ST3GAL6, HEXB, KIF17, ZNF471, PPM1A, NLRP13, RSPRY1, SNX4, SEPTIN9, SLC35F1, DYNC2H1, CADPS2, JUP, CEACAM21, TMEM164, PRX, AKR1C1, SCN11A, NOVA1, R3HDM1, FCHSD2, TTC39B, ROBO2, F13B, FCHO1, SESTD1, CNN1, ABHD12, PANX1, GATAD2B, HERC3, NMNAT2, RSU1, GPHN, SERINC1, CADM2, GADL1, RGS9, PTPRD, CES5A, CSMD1, SKP1, PPP1R10, PLCB1, PTOV1, PIWIL1, KRTAP1-1, PPP1R17, KDSR, TAFA1, MAD1L1, NHSL2, NOTCH2, SORBS1, BCAS3, SUSD4, TBC1D2B, MFHAS1, MAPK4, MYOC, ATP2B2, INPP5F, CFAP91, EVI5, RAD51B, ZBTB16, LPA, ZBTB2, CCDC60, STMN3, FXR1, CSTF3, SASS6, RXYLT1, MAP4K5, ZEB1, THSD7B, ANKS1B, TMEM183A, MAN1C1, PATJ, EIF4G3, RFX8, GPM6A, KANK4, PTPRK, SH3RF2, CTNNA3, FREM1, FOCAD, LATS1, SLAIN2, TTLL13, PMM2, KANSL1L, FSTL5, UGGT2, B3GAT2, ELAVL2, RIMBP2, DIPK1A, DNAJB5, ASCC3, CCDC38, OSGEPL1, MZF1, ATR, PRRC1, ATRNL1, CPSF2, STXBP5, SBF2, XIRP2, DPP6, ICA1, RXRA, KSR2, ZNF407, ZCWPW2, BBOX1, EXD3, SLC17A8, CHST14, PLEKHA6, YME1L1, SLC9A3, EXOC6B, TMOD3, ITIH4, CSMD3, RTN4, CENPP, FAM117A, MYO6, WRAP73, IL1RAPL2, CADPS, CPNE3, UBIAD1, PCTP, TBX22, ZFP64, WDR64, C9, PRMT2, ALDH4A1, PREX2, CDC27, IQGAP1, TCF4, KCNJ16, CECR2, LRRK2, SCP2, ACAP2, NFATC3, LUZP2, SLC6A2, PIM1, C4BPA, GPNMB, PRR4, CACNG4, CAMK1D, DAB2IP, GOLGA4, CSF1R, ADAMTS6, ADGRG7, RP1, TTC7B, PKD2, VAC14, PPFIA1, CYCS, CDH12, MPDZ, FNDC3A, LEMD3, ZDHHC14, DHX30, PNPLA6, KIF9, AVL9, ERCC2, CIAO3, CTNNA2, LRP1B, EPHB1, ZDHHC2, UNC5D, DNAJB9, GRM3, KDM7A, COL9A3, ASTN2, ABCD3, SYT14, TRDN, NYAP2, TBCK, MGAT3, CYFIP2, EHF, ETV1, KIT, SEMA3D, FAR2, SUPT20H, RHOD, ZNF28, CST5, PIK3CD, ADGRL2, ELOF1, TRAPPC9, CD28, SFMBT1, CDH9, ADGRL3, CSF3R, POU2F1, PARD3, AHCTF1, GALNT18, NRAP, CPXM2, POLR2C, CAMK2D, RPS6KC1, CUBN, CFAP410, ZNF292, ECD, DROSHA, TTC16, NEBL, ST6GALNAC3, GDPGP1, ABCC11, TRAF3IP2, ANKFN1, STS, NLGN3, TJP2, ASCC2, ME1, EXOSC8, GRID1, POLDIP3, FBXL12, CMKLR1, ALK, FRRS1, SCN7A, RILPL2, WWOX, PPL, LPO, STX3, PUDP, RASGRF1, CD55, CTNNB1, VANGL1, KCNA1, RYR2, NTRK3, MYH9, NMT1, SCMH1, MUC19, MIDN, EPHX4, ATP13A4, IFI44, ZNF695, ARID4B, ATP6V1H, GALNTL6, MAPRE3, CALB2, NSD3, IL40, KLHL18, ZFP69, NCBP1, ADGRL4, EPB41, ITGA9, CHD7, CCND3, ZMAT4, USF3, CRYBG2, ADCY8, KLF7, FPR3, SNTG1, COL22A1, TBL1XR1, SDK2, PAK5, TFPT, GYS2, FNDC1, NISCH, DSG2, TRPC7, MAST4, DOCK7, STPG2, NLRP8, AADAT, LHFPL3, IGFN1, CA13, WDR41, SHANK1, PHF7, HSF5, PPARGC1B, PSME3IP1, BEND4, FAM13A, ZNF260, POLA1, KCNN2, MAST2, LRRIQ1, KCNJ6, SLC24A2, RGS7, SPSB4, TRIO, LAMA5, CMPK1, SYNPO2, MEIS1, WDR70, GAREM1, METTL24, PCDH15, FUT2, VWA8, CFAP54, WDR62, SV2B, MVB12A, PIK3C2G, SLC2A13, PPP3CA, FGD3, CMYA5, GALK2, HSD17B4, GRAMD4, TRIM35, EPSTI1, GALNT10, DNAAF4, GRM5, FHIT, SULT1C3, ZNF329, CAB39L, DTWD2, MYO16, ELL, BARD1, NCAM1, XKR4, ARHGAP22, FAAH2, MAGI1, ANKRD44, PUS7L, PPIA, LRRC49, LPP, MARCHF2, DACH2, COX6C, GLS, SOX30, GNPDA2, XRCC5, PELI2, DGKI, CACNA2D2, MISO1, SWT1, TNKS, RNF212B, FHL5, LRRC4B, USP21, CERKL, HIVEP1, SENP5, CAPN13, ITIH6, DYNC2I1, SCN5A, CXCL14, RNF152, FBXO33, NXPH2, NHLRC2, AUTS2, ANGPT1, UQCRC2, SUMF1, LRP2, TEX264, PDZRN3, CDC42BPA, JAKMIP1, ADD2, RHPN1, SAMD3, SORCS1, UGT2B4, DAAM1, NOD1, MAGI3, MARCHF5, LRP1, HCAR1, LYPD5, SHROOM3, SLC4A10, DCDC1, CCNJL, GRM8, IQCK, HYCC2, SLC25A36, LDB2, CD164, ZDHHC7, ACOT7, KIF15, RADX, TENM3, SLC5A8, PKP4, DICER1, ADAMTS17, FOXP2, CSPP1, NOL4, MAGED2, ZC3H12A, FXR2, CRACR2A, NEO1, MLF1, MTMR1, TAFA2, KCNIP4, NFU1, TMEM273, CCDC30, MFSD1, CCDC178, PRKN, CPAMD8, PDCD6IP, SETD2, CAPSL, HTR6, OSBPL6, ADAM9, UBR3, MUSK, STAG1, NAA15, CAPS2, PACRG, CBFA2T2, CHD1L, RIMS3, NAV2, E2F3, CDK1, DAPK1, MSH2, C1QTNF9, ATP10A, HSD11B1, APOH, SLC7A11, MATCAP1, SIRT5, NFX1, CERK, NEUROD6, PTPRN2, CDC23, FANCL, SYNE1, ELMO2, GLCCI1, TMEM132C, PIK3CB, SALL2, MLF2, IFNA8, CACNA1E, SPAG6, KLHDC7B, LMBRD2, RSPO3, ITGB3BP, SHLD1, RNF141, ITFG1, PRKRA, ECT2L, C11orf65, LNPEP, PALS2, SNAPC3, ENTREP2, COL5A1, TTC12, CD47, CXCL12, TNFSF11, PGM5, NDUFAF2, SLC30A10, GPR158, FBXL2, RNASEH2B, CEP83, USP6NL, CUEDC1, GPC5, PGAP1, A2M, WDFY4, UBE2U, TEX9, DLC1, SMARCA1, LSM4, PTGER3, LDOC1, ANK2, PACSIN2, GALNT13, ZFHX4, QRICH2, DDX60L, LBX1, EYA1, ATP8B4, CIBAR1, METTL15, GFRA1, NRG1, PDE11A, TMEM94, SIRAL2, SH3TC1, XYLT1, NCAM2, COL14A1, ATP6V0D2, SNAP91, SPATA24, HEPHL1, CACNA1D, SH3KBP1, CALCOCO2, NFE2L2, DIP2C, TAF4, DENND1A, TMC1, TWF1, UBE2R2, PLVAP, MCPH1, MARK1, CNTNAP2, CLIC2, CSMD2, DAB1, ADARB2, ULK4, FGF12, SCIN, GMPR2, POC1A, PLK1, CKAP4, DYRK1A, SVOP, QTMAN, NUDCD2, CTR9, PREX1, STXBP4, CNOT4, ADIPOR2, SPAG17, CAAP1, RNF168, ABCC12, PLAA, PDZRN4, ZFP28, NRG3, TCP11L1, ENY2, EMILIN1, ANO4, NDFIP2, COL4A3, TMEM161B, CYP2C9, CCR2, ADAT1, KDM2B, TAS1R1, DNAH1, ADAMTS9, MMRN1, MEI4, STON2, PFKFB1, DLEC1, VMP1, FAM78B, KCNAB2, EPS15L1, PHACTR3, TENT5A, OPCML, FBXO40, SRRM2, AK9, MEF2A, CNBD2, GAPVD1, NRXN3, BRD10, RELN, TAFA4, SRGAP1, CAST, CUL4B, NRP1, ZNF451, RASEF, ACOT12, PRR16, EHBP1, ZNF844, ALPK1, GRIN3A, CXCL13, DOCK10, MANBAL, MOV10L1, GPC3, FOXN3, ABCC4, GNAQ, CDK19, SHC3, TUSC3, NR1H4, SORCS3, KCTD16, AHRR, SOX6, RPS6KA5, ANO3, CERT1, MSR1, WDFY3, MBD1, MXI1, LYVE1, NF2, CLCN5, TNRC18, FKTN, ADGRE3, CTTNBP2, RIF1, CENPF, ARR3, SLC26A4, RSRC1, CYYR1, DMD, BRINP2, UNC13C, USP46, ZNF436, NTM, CCDC170, HDLBP, PXDN, CDCA4, TCP11L2, LMBR1, MTHFD2L, AKAP6, CRPPA, RUNDC3B, PRLR, SFXN1, PDE4B, APEH, POGLUT3, SH3D19, PCDH9, CYB5B, SPEN, ELMOD3, CTNND2, C12orf56, GUCY1A2, TPRG1, NEDD9, ARHGAP10, GNA14, PIWIL4, ACSS2, ZNF714, NEK1, IQCB1, PARPBP, RAB6A, COL15A1, ARHGAP32, PCDH7, IKBIP, ARMC2, ACYP2, HECW2, MALRD1, SPATA16, NUP155, SORCS2, GATB, SLCO1B1, CD86, VXN, RBM27, CCDC141, MAGI2, C1orf141, ZNF789, ARFGAP3, SPOCK1, FAM149B1, CACNA2D3, ZNF414, GLYCTK, RORA, CDH10, MAP3K4, HSF2, PRKG1, CREB1, MARCHF1, TRPM3, RAB30, GPD2, IPO11, ZNF438, SPOCK3, EPHA7, SAXO1, SPG11, OR4N2, TOX, EPHA6, LIN28B, LAD1, SLCO1C1, EVL, PAH, MED27, GCN1, CLVS1, DIAPH2, NOTCH3, RUNX3, TMTC2, PLCB4, MBD5, FAM227B, CRTC1, NALF1, SOSTDC1, GJB7, KIF26B, ADAM12, ORC3, COL21A1, BTBD10, FSTL4, SPTLC1, SIMC1, NFIX, ERC2, HECTD2, AQP4, KCNAB1, PCLO, EPHB6, TLL1, TTK, CCDC61, TCEA3, MYOM1, LAMA2, USP9X, TXNL4A, ABCA12, EI24, MASTL, LURAP1L, MACROD2, ST14, COL3A1, ADAM19, DMTF1, SNCAIP, CACNA1A, DAPP1, NEK10, CRACD, KCNQ1, FAM135B, KATNA1, ARHGEF37, GRID2, ZNF365, GNPTG, ATXN7, HEPACAM2, LEKR1, MYO7A, PDCD2, LRFN5, LOC400499, ZCCHC24, NAALADL2, AP2S1, KCNB2, ZMYM2, ELMO1, SIGLECL1, TMEM181, SRRM1, PDE4C, NWD1, DIAPH3, TMEM132D, DGKB, CAB39, CELF2, NCKAP5, RHBDD1, CEP89, TASP1, CEP350, NKD2, KIAA1614, NEGR1, MRPS18B, MIPOL1, PKIA, SENP8, POLR3B, CADM1, SEMA5A, PAPPA2, SIK3, UNC5C, SLC38A6, ARNT2, WIPF1, MYRIP, CDH13, FHOD3, RIOK1, CELF4, TMEM245, DPM1, GIGYF2, LRRC1, DERA, RPE65, TICAM1, THSD7A, MYO10, CNTN3, SLC15A5, KHDRBS2, LRRTM4, EYS, SLITRK3, KLC1, SAMD5, SCFD1, PRKCH, DDX60, NLGN1, ZHX2, TSHZ2, ZFHX3, LAMB4, PDGFC, SLX9, PANX3, CDK6, ARID2, LIMS1, PKP2, MRI1, C21orf58, KAZN, EYA4, SMCO4, SGCZ, RUNX2, COL5A2, POFUT3, PCNX2, ASPH, ADAMTSL1, KIAA1958, FSD1L, NOSIP, RAB3D, RB1CC1, PARD3B, CDKL2, BLM, DIXDC1, STAB2, KIAA1328, ATP8A2, DNAAF9, NCOR2, APCDD1L, CADM4, TGFBR3, QTRT1, EFNA5, GFM2, EDIL3, CLCN3, BMAL1, OR2L13, C1orf50, RALGAPA2, REPS1, CAMK1G, PTPRR, BEST3, PICALM, PPM1B, AFAP1, KANSL1, VPS13B, NDUFA8, CCDC40, ZFYVE16, NKAIN3, UTRN, PRRC2C, CHORDC1, UBAP1L, ZNF100, RPTOR, DIP2B, DSCAM, RALYL, NXPE2, SEC14L1, RPAP2, PWWP2B, NRBF2, EFCAB11, TESPA1, GARRE1, AGPAT3, RAI1, BACE2, KDM2A, COL4A2, PTPN14, DLG2, MLPH, FMN2, PHACTR4, MCTP2, CA10, NTRK2, GHR, SF3B4, MSANTD2, DNAJC5, LTBP1, MID1, COLGALT2, IMMP2L, TATDN2, LGR5, ATG10, SCGB2B2, COL24A1, COL4A4, ADAMTS12, STARD7, GPC6, SLC44A5, CXorf38, KAT6B, CEP128, MRPL22, TTC7A, ELMOD1, KLK9, ALG6, PILRA, GRM1, TPPP, ZNF385D, MAGED1, AOPEP, SLC7A7, ANKRD26, TSPAN9, CCDC7, USP26, PDGFRL, FMN1, ROBO1, LARGE1, USP36, AFF3, IMPA1, C1orf94, RASGRF2, CAMSAP2, SGCD, PIWIL2, BCKDHB, RNF182, DCC, AP3S1, PTK2, PIBF1

Column: 13073_2022_1060_MOESM5_ESM.xlsx-All_SV_events-Unnamed_47
Caption: Whole genome sequencing of **5**  Additional file 5: Table S4. Somatic structural rearrangements detected in the 58 MPM samples
Genes (1781): MS4A12, AVL9, GLCCI1, PXDNL, SDK1, SLC10A6, PLD5, STAB2, FRMPD4, HIPK3, WDFY4, SERPINA3, MAPKAP1, CDH3, ASB16, IMMP2L, SNAP91, SCYL3, FLII, PTPRT, KCTD15, HEATR5B, ABTB3, PTPRK, PHF14, RBBP8, SOX6, NMNAT2, ANKRD6, ZNF582, PKNOX2, RXYLT1, SPOCK3, CELSR1, FAT1, CPLANE1, ACVR1, LRRC4C, KLK12, C4BPA, RNF4, POC1A, SSUH2, BCAS3, CENPC, RAI14, ATP2B2, ZNF800, STXBP5, AGO3, MYO5B, MPHOSPH9, NFE2L2, ECT2, STARD9, SUSD4, GATB, PDGFD, SCFD2, BZW2, APOOL, PDLIM2, LAMB3, NRXN3, EXOSC8, MEIS1, NTRK3, ABRAXAS2, BFSP1, CCDC93, SDK2, MAN1A2, ST6GAL1, CEP152, PIK3C3, DCDC1, SLC25A21, ATP8B4, ARHGAP22, TENM4, KIF9, AKR1C2, SPATA24, CEP290, STX6, HNRNPAB, SRC, ABLIM3, EEF2K, SH3D19, ZNF730, FAM117A, SNTG1, BRINP1, TSPAN2, PNISR, RPLP0, MMP8, RPS6KA5, OSGIN2, GALNT13, LMO7, TACR3, LRRIQ3, CFAP61, PRKCH, SCN11A, DAAM1, BDP1, ARHGEF10, RAB27A, GAPVD1, NAV3, ZNF276, ARHGAP10, PTPRR, ARSI, CPNE3, ARNT, CACNG2, LBX1, MYH9, MUC16, CERT1, SOCS5, ZNF565, ST3GAL6, SI, SHARPIN, SLC9A3, ASCC3, HMCN2, NFIC, BEND4, C12orf56, DNAI4, GABPB2, SGCZ, USP45, FAR2, CEP89, GRIP1, PCDH7, DSCAM, USP9X, SYNDIG1, BCR, SLC44A5, ADCY8, NEBL, TCF7L2, DPP6, GPHN, CDH12, PARM1, TAS1R1, PHACTR3, ANKFN1, WDR73, CABP7, FRYL, WNK2, CDKN2A, ROCK2, EI24, NFIA, PRKG2, SLC35F4, HHAT, SHROOM3, NFU1, EIF4EBP2, AMOTL1, HIVEP2, SET, THSD7A, SBNO1, DNAJC1, GRID2, JUP, PRORP, SNX16, LDB2, SMG7, ALDH1A2, MYRIP, IRS1, ARHGAP42, GRAMD4, GIGYF2, EYA2, VPS13D, DSC3, UTP18, PRR16, CRTC1, TBXAS1, PHF7, MEGF8, MYO9A, FOXP1, TEX264, CAPN13, QRICH2, NALF1, SYNE1, VPS8, BPTF, AMPH, PTPRD, CYP4F12, LINGO2, BCL3, UBE2E2, ZNF846, MCU, LTF, TACR1, EFCAB11, KDM2A, DDC, INPP5F, PILRA, DBX2, CXCL13, SH3KBP1, PPL, KPNA6, TTC7A, PRKCD, NLGN3, NRBF2, PDZD2, C3orf49, ELOVL4, GCKR, DLG2, PID1, SOX5, FST, PATJ, PIEZO2, PARPBP, GDPGP1, KCNAB2, OPCML, ELMO2, OBI1, AMPD3, RPTOR, UPP2, RPS10-NUDT3, ALKBH8, TMTC2, EHD1, SKA1, MGAT4C, NSD1, ZBTB7C, PDZD11, PDE4C, PMM2, FAM135B, YAF2, DOCK4, SKIC3, SSBP4, LAD1, PYGL, GAS2L3, GANC, ABCC11, GLT1D1, NCOA3, NCKAP5L, NHSL2, STAG1, APBB2, MREG, DBT, YBX1, FLT1, FMN2, FAF1, GPC5, ITPR2, TACC1, LARS1, N4BP2L1, KDM6A, CACNA2D3, NUDCD1, LATS2, KMO, KANK4, CXCL12, BCKDHB, FBXO43, TOM1L2, UNC5D, STXBP6, IL12A, MID1, AKT3, ME1, ZFHX3, TOM1L1, CSF1R, TCF4, MOB3B, SMPD3, COL4A4, BBOX1, SOSTDC1, NAV2, MS4A4A, ULK4, SLC30A1, MARK1, GNAI2, GCC2, SLC2A9, GRM5, APEH, GAREM1, FREM1, GRIA4, NRG1, NAA15, DPP10, GNAQ, METAP1, NUDT4, MTMR1, MPDZ, GRIK2, KIAA1328, FGF14, RXRA, USP46, LGR5, LIPE, PTPRN2, CHPF, ADIPOR2, KIF20A, SEMA5A, SCP2, CACNA1D, HS6ST2, DNAH14, HECW2, WIPF2, CDK6, VPS13B, CRPPA, COL15A1, TBCK, CCDC15, GNG7, EVL, CHRM3, CAST, PTPN13, SNCAIP, PEX5L, CCNJL, MITF, CCDC32, NEK6, HCN1, GDPD5, IL40, HDAC4, SMOC2, DIXDC1, KDM3B, HAUS8, MBOAT7, OVOL2, OPRL1, CLMP, ATP6V0A1, RUNDC3B, PDE4D, CNTNAP5, PWWP2B, PDE11A, LRRFIP1, ZBTB5, RUVBL1, SETD2, SLC16A9, PRMT3, PPFIA4, VSNL1, CXXC1, FOXN3, TRPA1, IMMP1L, TGM1, PANX1, IKBKB, NDUFA8, ADAM12, TSPAN9, RYR2, COL6A5, OSBPL10, EPHX4, KCNQ3, CA13, KRTAP1-1, USF3, ZFP64, GNA14, TCF7, OSBPL8, STAT4, MYOZ2, CNGB3, ADAT1, HDAC9, RHAG, MUC19, ANKRD28, CTNND2, TMEM87B, SLC2A13, SPANXN4, TAFA1, CDH9, FER, MARCHF5, SLIT3, LHX8, ANKS1A, LIMS1, YEATS2, NME5, ELMOD3, ARHGAP6, RIOK3, GREB1L, MUSK, PMEL, PLVAP, DNM2, KANSL1, YEATS4, MS4A13, ATP8B1, PRIM2, LIMCH1, LCOR, RNF168, KIAA0586, PACSIN2, FOCAD, SLC26A4, TP53, SLC44A1, RPS6KB1, ADAM22, EFNA5, CARD14, CYP4F11, RUFY3, ARHGEF28, MZF1, EPS15L1, EPC1, CR2, CADM2, CCDC160, EGLN1, EXOC4, SEMA6D, RHPN1, GLDC, ZNF79, SEZ6L, USP51, CNR2, EEF1AKMT1, TJP1, ANO7, ZNRF3, MCTP2, CDH7, MAML2, BTBD3, RSPO3, TRPC7, RCN1, C1orf50, PKM, VAV2, DNAH1, RTN4, KIF17, MSI2, LPA, ACOT7, PDZRN4, CYP2C18, ADM2, CAPN3, LPO, STMN3, PTPN14, IFT80, GABRG3, SPTSSB, UTP23, TESPA1, SAMD3, EXOC6B, RORA, PPP1R9A, RADX, CTTNBP2NL, ACVR1C, ANGPTL5, KCNK9, CDK1, ELMO1, B3GAT2, AEBP2, LPAR3, TMEM117, OR4N2, CADPS, GPAT3, ZFHX4, PCNT, DNAJC15, SCN7A, MANEA, WIF1, SPATA16, SLC35F1, NAP1L1, KCNB2, GABRB1, NCOA7, WWC1, TSPOAP1, LRFN2, PTAR1, DNAJB5, F13B, NOX3, MSANTD2, HS6ST3, STX3, CDH22, ZNF766, MTRES1, KDM2B, FAAH2, UBE3C, NRXN1, UBASH3B, MAGI1, LRP1B, UAP1L1, CNTNAP2, FUT9, ABCD2, SEPTIN9, COL5A1, ADAMTS20, DTNBP1, CTNNA2, CACNA1B, WWP1, MGAT3, MED23, PFKFB1, NLRP14, MRPS30, TEK, CUL9, PIK3C2G, SORCS3, GPM6A, ZNF365, RASGRF1, GXYLT2, PNPLA6, PELI2, FSTL5, NCOR2, BMP5, C7orf33, EEF1A2, ERC2, LRRTM4, TMEM38B, IMPA1, CEMIP, RXRG, MISO1, NFKB1, SIPA1L1, CDKAL1, METTL24, CNTLN, EPHA3, CUBN, CDH8, ANKRD44, ASTN2, TRHDE, NEK4, SPSB4, TET2, COL23A1, AKAIN1, MTMR11, NXPH2, STARD7, MAP3K4, ANGPT1, MIDN, PKD2, NDST2, LYRM7, SRRM4, WDR41, TTK, AHR, PTPRM, JPH3, YME1L1, CA8, WDR70, IRX4, ESR1, NEK10, SV2B, LRBA, LIPI, RIMS2, TENT5A, ZNF277, PREP, MTMR7, CCSER1, CLIC5, GMPR2, ROR2, TENM3, AGBL4, HS3ST3B1, SUPT3H, DTNA, MFSD1, DCUN1D4, TFPT, ZEB1, FLRT2, EVI5, ZNF844, NXPE2, GFM2, IL17RA, LMNTD1, CXorf38, RASGRF2, DSCAML1, HMGN2, PDZD8, ATP8A2, ERCC8, CIT, FSD1L, TMEM116, SLC16A7, ROBO1, CLIC2, POLR3B, MORC1, CHGB, SRP54, MSR1, ATP23, SAV1, WASF2, ARHGAP21, SERINC5, NR3C1, CNBD2, SNAPC3, APOH, ZFP91, AFAP1, NSMCE2, RBFOX1, SLAIN2, LATS1, STXBP5L, RALBP1, POU2F1, IFI44, MCPH1, PPM1E, UNC80, LAMA2, PYHIN1, SKA2, EPSTI1, LMO2, JARID2, SRFBP1, SLC35F3, RMND1, RPL22L1, SCMH1, TESC, RUSF1, NALCN, SULT1C3, MEGF9, SIRAL2, CCDC148, FAM149B1, ATP6V1E1, FAM78B, RALGAPB, C12orf42, TBX22, YES1, ACSS2, ZYG11A, RERE, PCDH9, FRMD5, DST, LEMD3, MIF4GD, BCORL1, CST9L, DIP2B, RFX3, BRCA2, MMRN1, PCGF6, COL25A1, NRAP, SLC3A2, OR2L13, PITPNC1, GRM1, XPO4, TBCEL, TMEM132B, TPH2, SACK1F, ALDH3A1, CENPK, ADAMTS9, RPE, FBXL12, PDE3A, ALDH4A1, CTNNB1, HIPK2, PHF3, DDX10, UGGT2, ATP6V1H, FAM171B, MSRB3, ELF4, BICRA, TNIK, GATAD2B, FBN1, PAK5, TTC28, ARID1B, HLA-DQA1, PIK3CD, EIF2B5, PLCB4, PPIA, LMX1A, CDK7, LARGE1, NDUFV2, CUX2, FUT8, ELMOD1, NF2, TGFA, MYOM2, CRISP1, WDR64, DLEU7, LRRC1, KCNN2, TSPAN33, TMEM120B, ATRX, FAM168A, TNFRSF8, ABHD12, BBX, LOX, VGLL3, NCAPD3, LIN28B, SLX9, PLIN5, NOSIP, GNGT1, CDH18, SLC12A8, KXD1, HS3ST5, GCN1, ELAPOR2, BAP1, TENM2, BCAR3, MEIS2, PLCB1, TRABD2B, MED12L, AP3B1, RP1L1, DSG2, MOV10L1, SCAMP1, TMC1, FRMD6, TMPRSS15, CPXM2, SPTBN4, CERKL, BOLA1, PRKN, IDE, NOTCH2, FAM76A, ZNF98, TMEM245, NTM, PUS7L, GABBR2, TIMD4, ADAM32, ROBO2, SMC3, ZNF596, ACAP2, CRACR2A, XRN2, UGT2B28, ANO2, RELN, CYB5D2, TMEM132D, FOXN1, TRAPPC10, SATB2, VSIG10, RIMS3, TASP1, ADAM18, TRIM66, KLHL1, ZNF331, KCNMB2, TSHZ2, LTBP1, TRIO, STRADB, C10orf71, NT5C3B, RBPJL, PSME3IP1, KSR2, CD55, PREX1, NEGR1, ANO3, MYO3A, PPM1B, MYEF2, EHHADH, KCNT2, ARMH4, DOCK10, PKP4, RSRC1, NAALADL2, CLEC17A, MRPS9, ZNF669, MOXD1, ASXL3, USP22, ZMIZ2, MAST4, FH, GFRA1, ATP13A4, TCN1, MARCHF1, CYB5B, ZNF329, CCDC57, RABEPK, POLA1, CTNNA3, RGS7, COL22A1, USP26, BEND2, TIAM1, EYS, SREK1IP1, ARFGEF1, QTRT1, SRGAP1, EPHA7, CES5A, CSMD2, DRGX, R3HDM2, CDH17, FAM199X, UNC79, ULK2, ZNF578, WTIP, LMBR1, ADAM9, DERA, DGKI, COPS3, RP1, NDST4, TUB, CACUL1, FAM171A1, EMID1, TRIM69, MYO16, HERPUD2, CREBBP, PHTF1, CDK19, MIS18BP1, MYCBP2, CHD2, DEPTOR, CMKLR1, WWOX, VWC2, PODN, GXYLT1, CLDN10, DLC1, CCDC12, SPATA17, NBR1, STON2, DIAPH2, SBF2, AGMO, ZDHHC11, ARID4B, TMPRSS11F, HERC2, SNX5, OSGEPL1, PLAA, SVEP1, STXBP4, STX2, R3HCC1L, TTC39A, CADPS2, EYA1, RALGAPA2, TMOD3, ZBBX, MYO9B, FBXL7, ARHGEF16, INF2, SH3RF1, KHDRBS3, MARCHF9, BRINP3, MTCL3, TFPI, PSG8, ANXA5, NR1I2, GLS, CPS1, IGFN1, SHROOM2, EMP2, ATP10B, FBXO38, ALG6, ME3, CRK, PXDN, PPFIBP2, SORCS1, ATP9B, CFAP70, NLRP8, ANO4, EFCAB7, TRIOBP, LPP, NTF3, LHFPL3, C9, LVRN, CFAP299, NKAIN2, SLC7A11, ACTN4, KIF5B, CXADR, CERK, GALNT14, CTTNBP2, ARB2A, KCNQ1, TUBA1C, SEMA6A, HSD17B11, PTPN12, KYNU, ASPH, TXNL4A, ZFPM2, MYO6, TBC1D2B, THTPA, MAP2, CAAP1, GPR39, RDX, ATP1B3, RIMBP2, LPGAT1, PLA2G4A, ERI2, PARG, NMNAT3, NOTCH3, ADAR, SAXO1, GRIN1, CLCN5, ZNF544, LSM4, ARRB1, DLGAP4, ADGRG7, PXK, MTHFD2L, MAML3, PIP5K1B, FLVCR1, PPP3CC, TBC1D32, XYLT1, ITGA9, RGS9, LRP1, FNBP1L, IQGAP1, GPR158, TRAPPC9, MARCHF8, DIAPH3, SFXN1, RABGAP1L, HSF2, SOS1, PDE7A, HCAR1, GNG2, CBFA2T2, SERPINA10, ZNF420, NSD3, WASHC2C, ENTPD3, ZNF804B, MED27, ENDOU, THBS4, CHSY3, BMAL1, OCA2, ADGRA3, FHIT, VWA8, PARD3, TNRC18, GNAO1, CTIF, SLCO1B1, ANKS1B, ABLIM1, CIAPIN1, KLHL14, DDX19B, ALG1, CACNA1E, LONRF1, OTULINL, STPG2, NEB, SPEN, GPC3, DNAH6, NOD1, GABRB2, PLEKHA6, TXNDC5, SLC38A6, RAI1, MICU3, FBXW7, RNF128, ACBD5, PRKAR1B, VGLL4, DBF4B, ARNT2, EFS, CNTN3, ABCA13, RBMS3, GRAMD1B, MACROD2, PTTG1IP, EXOC5, SUGP1, ADGRB3, FRMD3, RAB40C, TRMT11, PTPRG, CNTNAP4, CMTM4, LSAMP, FKTN, C11orf65, COQ4, ZBTB16, EIF2AK3, KCNAB1, KLHL9, EDA, WIPF1, RAD23B, KAT14, SCD5, SYT1, LDLRAD2, PTGER3, DACH2, VASH2, ZNF385D, BRINP2, DENND11, MYOM1, WSCD2, MEGF11, CDH13, INTU, CLSTN2, PRDM5, FCHO1, COL4A1, MFSD6, ST7, CIC, DYNC2I1, POFUT3, GRM8, NPC1, TTLL13, TNXB, CECR2, ZNF804A, SIK3, BRIP1, PIK3R1, TMIGD3, KHDRBS2, ZDHHC7, PCLO, DOCK1, BCAR1, TMEM183A, ATR, PCSK2, CHN1, CFAP20DC, CD164, MSH2, MYO10, PDGFC, TCEA3, DMD, ARHGAP35, ZNF860, GCLC, ATP6V0D1, UBR1, SPAG16, FXR1, PACRG, ANKRD11, TRPC1, SLC8A1, ARSJ, SLC30A10, AP3S1, DPYSL3, INSL6, RIC1, NDUFB6, SLC35D4, WDFY3, ESRRG, IQCB1, SLC25A18, GRM3, CREB1, ACLY, MTAP, FANCL, LRRC4B, ASIC2, SLCO1C1, AKTIP, EMC1, AUTS2, MROH9, PRDX6, SLC35B3, IFT43, CHST8, RNF150, PIWIL2, KIT, CPEB3, SPATA13, SNTB1, ABCA12, PRDM15, MAGEB1, LDLR, ZFP28, TLL1, TRDN, APOBEC1, FBXO33, LRFN5, CLOCK, DYRK1A, PPM1D, SFMBT1, TAOK1, RAD51B, PBRM1, PKHD1, ZNF83, AK9, RIF1, SERPINB6, CIBAR2, SKAP1, KMT2A, ACADL, CDC14A, TAF4, SMARCA1, WDR62, C11orf71, ZNF169, AAK1, C6orf132, ERMP1, IL1RAPL1, PJA2, LRRC58, BLM, RANBP3, FRMD4B, DNAI7, SIL1, NRG3, WARS2, COX7A2, SLC17A7, ZNF423, GKAP1, SLC12A6, PCDH15, NUAK1, ITGBL1, APCDD1L, EPHA2, NISCH, VXN, KDM7A, SLC7A2, ZFAT, PIBF1, ADCY5, EHF, HMMR, FBXL4, APBA2, GPX3, GALK2, AOPEP, R3HDM1, TMEM161A, SYN3, GPC6, FGF12, GLIS3, GYS2, KTN1, CPM, OSBP2, CSPP1, CLVS1, KLF12, LEKR1, NBEAL2, PDE4DIP, MAP3K20, ARMC2, BTRC, CDH20, IRAK3, SLC5A1, TAFA2, SOX30, SHC3, USP15, PTK2, CACNA1G, CALCOCO2, DCAF10, COL14A1, HERC3, SORCS2, KLHL18, GDF6, CRIM1, FGF13, PCBP4, MECP2, FTCDNL1, FMN1, ALAS1, ZCCHC24, CCDC30, NFIX, BTBD16, TG, SYT6, MEF2A, UBE2D3, CSDE1, PHF20, TNFSF11, BAIAP2, ZNF106, ELAVL4, UBE2G2, FIP1L1, ANXA10, FBXW8, ENTREP2, ZMYM2, KCNJ6, CYFIP2, ARID2, MLIP, FOXP2, PRICKLE2, HTR4, UBR3, PRRC1, SYT2, CYB5R3, SENP6, SNX30, MAD1L1, AGK, ZNF506, ANKRD26, DAPP1, CEP83, EPB41, CTBP2, PPA2, CKM, DMRTA1, B3GNT3, TMEM143, STAG2, PDCD1LG2, MTMR6, DIO2, SUMF1, CIBAR1, VAV3, NELL1, HYLS1, PDZRN3, SMC4, ADAMTS12, CNOT4, LAMB4, LRRC52, BLTP1, ZNF616, PDE1C, RAB6A, IL15RA, TRABD2A, DNAJC24, SND1, VMP1, DAPK1, SORBS2, RFC1, ATRNL1, ICMT, MYOC, ADARB2, KCNA7, RNASEH2B, LDLRAD4, TXNRD2, TSGA10, CNOT6, RAB30, TMEM51, CCDC170, MCC, CRISPLD1, PPP6R3, PRKG1, NLGN1, ASCC2, LRRC56, ELAVL2, ALK, C8orf34, LUZP2, SIAE, DTL, ADAM7, IDO2, SIPA1L3, MBD1, RB1CC1, TRPS1, SDC4, XKR3, MLLT3, EDIL3, HPSE2, MEF2C, PDE4B, SSBP2, SPAG17, PANX3, SLC25A3, KANSL1L, XKR4, LIPG, PRKRA, KDM5B, CCDC60, MED9, RIOK1, QTMAN, CPA6, MYO3B, SLC6A15, PLEKHA5, BACE2, STS, COLGALT1, ADGRL2, ZNF280D, SLX4IP, JAKMIP1, SLC15A5, DOCK7, SPPL2A, THSD7B, FGGY, PTEN, MLPH, NTRK2, CDYL2, TMCC1, PZP, SRRM1, POLI, TSLIG1, GALNT18, CD274, GRIA2, AHNAK2, COL21A1, DNAJB6, ERBB4, SLC38A4, SNRPN, NCAM2, GMDS, CDH10, PIP4K2A, CFAP410, DYNC1I1, FCHO2, SMAD4, ZNF805, DDAH1, FEZ2, NEO1, MECOM, SGCD, USP4, NCBP1, CEP112, AADAT, ENOX1, NXPE1, CRACD, L3MBTL4, CA10, GABRB3, TTC12, CPB1, SLITRK3, SCFD1, NKAIN3, CADM1, PARD3B, CYP2F1, CLP1, CD96, KIAA0825, SMC5, NAPB, PRX, HOXA3, STK38L, NSUN6, CHL1, TBC1D5, CD44, TCP11L2, KCNIP4, CAMK1D, NDUFV1, TOP2B, IMPG1, TUBB6, NBAS, HIVEP1, TTN, IFT57, ZNF462, ERCC1, ARHGAP32, MAP3K2, EMILIN2, WNK4, CHST9, MAPK4, UBE2U, DAB2IP, NELL2, RALA, ASPDH, ETV4, ATXN7, RAB2A, CRTAC1, ZNF260, CDC27, FAM131C, MXI1, FGD4, VWA5A, GPD2, NCK1, TRPM3, C2orf80, E2F7, CFAP161, DAND5, TRPC5, PLXNB2, KIAA1217, SLC30A9, PIWIL1, CENPP, SMARCC1, CALCR, NEDD9, ANO6, GUCY1A1, TPPP, DCLK3, RNF111, IFT74, APP, TBPL2, EZH2, APMAP, GUCY1A2, BCL2L12, PPM1A, C19orf53, PALS2, TTC21B, NEDD4, LRRC32, SPOCK1, ADAMTS19, ERCC2, MAP3K13, CSF3R, GPC4, CAMK2D, MOB1B, DCC, FAM149A, TDRD10, TRAM2, PAPPA2, MAN2A1, PREX2, WRAP73, CYP7B1, EPHA6, XDH, USH2A, TERF2IP, DENND1A, PLEKHA7, IL16, PLGRKT, IRAG2, TBL1XR1, SCGB2B2, CSNK2A2, SUPT20H, NFX1, NDFIP2, CEP128, GALNT11, LAMA5, PDCD2, ZNF471, KIF2A, AKR7A2, PRUNE2, ZBTB8A, FCHSD2, SENP8, DISC1, PIP5K1C, CSMD3, ATP5MG, RPS6KC1, FHOD3, SNIP1, SLC26A5, VPS26A, ARHGEF37, MYO7A, ZNF695, SLC4A4, KIF26B, UFL1, ZBTB2, CSMD1, PAH, SEC14L1, PRMT2, CPAMD8, NDUFAF2, MAGI2, CREB5, CDKN2B, SLC6A5, EHBP1, DLGAP1, RHBDD1, FGF20, TCF12, ADAMTS17, SNTG2, PMS1, TRPV6, GALNT10, FRK, DGKH, TMEM132C, CTSL, DGKB, SACK1E, IL1RAPL2, TTC7B, NOL4, EFCAB6, ZNF43, NYAP2, NIPSNAP1, KRABD5, ANKMY2, KREMEN1, PLPPR1, RALYL, CELF2, RFTN1, RBM27, ZNF850, COBLL1, ITCH, SYT14, AKAP6, VEPH1, SLC6A11, NQO2, CBLB, INO80, SNAP25, NET1, SCUBE1, CDH19, IPMK, ST14, XIRP2, GRID1, SLC24A2, CC2D1A, ATG4B, RNF152, ZC3H12A, PLCXD3, DR1, MIPOL1, GALNTL6, HDHD5, DROSHA, EPHB6, SMYD4, RFX8, TNS3
